Source: Rummagene, which extracts columns of genes from supplementary tables. Genes are given as human symbols even where the study used another organism, and not in the table's order.

Genes (1676): SSBP3, BRF1, SPPL2A, SLC41A2, MAP4K4, C11orf58, GADD45B, RNASEH2B, NDUFC2, IPO9, ACTG1, CNTNAP2, BASP1, SNX3, ATAD1, PDE7A, ZFP36L1, CDC73, CAPG, ISCU, TPK1, ENOSF1, ALCAM, ADCY9, RNASEK, TRIR, PRRC2B, PIGL, UBL5, ZNF217, CHCHD2, RFX3, TBC1D1, WDFY4, MZB1, NDUFA3, RPS3A, DGLUCY, TMEM154, UVRAG, NUP205, NSMCE2, PFDN5, AFG2A, SSH1, ATG10, GRK3, CHD9, FCN1, CDIN1, ARHGAP31, CD63, PELI2, RNF152, PEA15, WDPCP, UCP2, CUL3, CRY1, DSE, FKBP5, SFT2D1, ZNF407, KYNU, SIDT1, SERTAD2, FANCL, PAN3, TEX10, FOXK1, ETV6, UBR5, MICAL2, GPX4, NFKBIA, TALDO1, MOB1B, H1-10, BRIP1, WAS, RPSA, RPS6, MDN1, SCCPDH, FTO, RAB30, PKIB, WDR70, VWA8, IL10RA, LTA4H, NUP35, TNFAIP3, SMDT1, RPS18, AUTS2, BCAT1, GLIPR1, HLA-DPB1, VCL, FOXO1, GALNT7, CD302, SH3RF1, LY75, JAML, JAK2, TNPO3, POLR2L, RPL6, DAGLB, FBXL17, GCA, RASGRP3, BCR, RPS10, CDK14, PRORP, HLA-DRB1, SHTN1, ACAP1, KCTD12, CLEC12A, RPL9, NME2, BACH2, GPR183, IMMP1L, PPP4C, RPL28, TPI1, MAP3K13, PITPNM2, PIK3AP1, MS4A6A, CYTIP, TRMT112, SERINC5, NF1, MTA3, SELENOI, SNX29, PLAGL1, CD84, NMRK1, LAMTOR4, PDS5A, ADAM19, PARG, PSME4, RIN3, JUP, ACSM3, LEPROTL1, ZNF608, EIF6, RAG2, ZNF367, TNFAIP2, SLC15A4, RPL36AL, SBF2, GFOD1, SECISBP2, TES, CAPN2, BAZ2B, TMA7, AP1S2, ABCC1, SMAD7, RPS3, L3MBTL4, CARD16, UHRF2, TMEM135, CDC42, ATP5MC3, UBA52, ZNF423, PHPT1, CIITA, MED27, HIVEP1, CLNK, IL6ST, SMG6, C21orf58, PLAC8, METTL16, CD44, TPD52, KCNQ5, MOB1A, PLCL2, ZCCHC7, RSRP1, DLG1, UNK, IMMP2L, UBE3A, PARP9, ZNRF2, MGLL, CYBB, NR2C2, HBA2, SQSTM1, MRPS27, LYN, TSPOAP1, ABCA7, RAB9A, UBE2F, UBXN1, CSGALNACT1, GOLGA8N, COX5B, CACNA2D3, SELENOK, BRAF, TFEC, USP10, QSER1, SNN, XAF1, ABHD17B, CAMK2D, RPLP2, FRMD4A, ANAPC1, EIF2AK3, BLK, MSI2, XPO1, WWOX, FAT3, DIAPH3, COG5, TXNIP, SNX11, SRPK2, RPS4X, CTSB, FES, SAMSN1, PNRC1, TASOR2, PTPRJ, RPS24, ZNF91, CHD1, ATP5PD, VASP, NUDCD3, HPCAL1, SSR2, UGCG, DISC1, RAB5C, ELK3, AHNAK, KIF16B, RIMKLB, ANKIB1, MYEF2, ATP8A1, CARMIL1, CDK2AP2, GATAD2B, BZW1, MRPL41, ANKRD33B, MLXIP, IL12RB2, ZNF385A, TMCC1, C2CD2, MX1, TYW1, AAMDC, CALM3, ASXL1, CCR7, PUDP, CREG1, NDUFA11, SELENOH, TMCC3, ARID5B, DNAJC8, EDF1, ZCCHC14, LCN6, SMG7, CD53, TIMP1, ZMYND11, PCBP1, MDM4, TRIB2, KDM2B, VSIR, ERCC6L2, EPM2A, UTY, RPS27A, TASL, USP34, RPS11, EHBP1, PLXNC1, CD4, IFI6, IKZF1, PPP3CA, BRK1, STK38, PTBP2, CAP1, TAGLN2, GTF2A2, TGFBR2, GNAS, LYZ, AOPEP, DACH1, IL15, SLC22A16, TBC1D19, NNT, USP15, SLC2A5, CD37, GAS7, RPL36A, NCK2, GPR176, ARHGAP11B, GRN, KIF2A, RPS15, CALR, HBB, MTF2, NUP88, KMT2A, CMSS1, RGS10, PRELID1, ANKRD36C, ARHGEF7, C9orf72, RPS27L, XYLT1, PSMB6, HMGN2, RPL18, FLT3, TPX2, BAALC, PRMT2, ZMIZ2, TTN, TAF4B, RPL29, SAMD9L, ANGPT1, PSMB10, POU2AF1, MAPK14, RAC1, MAPKAPK5, RPRD1A, RPL34, RASSF4, NPC2, LCLAT1, NAV1, QRSL1, AP2M1, CPEB2, RPL11, GPSM2, TARBP1, VPREB1, TUBB6, MGAT5, FYN, MYC, TMT1A, ZFAND5, CNTLN, COX17, BLNK, S100A6, LEF1, GYPC, TAF15, FBXW5, TLE3, CYRIA, VEZT, WDR43, CD34, GHITM, PSMA1, DNTT, SSR3, CORO1C, TUBB4B, IGFLR1, ZNF827, NRF1, TTC17, CASP1, PCED1B, STRN3, ITM2B, GPR137C, BIRC6, ATP8B1, ATF7, PPP1R16B, SCMH1, EIF3G, GPC5, RPL7, COXFA4, ARPC5, PSMA7, LRBA, TXNDC17, ZNF439, TASP1, EVI5, SRSF9, HDAC8, POGLUT1, HDAC7, MPRIP, RPL12, RACK1, FOXK2, DCAF7, TENT5A, SPINK2, CIRBP, CD99, SLC35E3, RUNX1, FARS2, TAPT1, ANAPC16, HDAC9, CTSC, UST, ERGIC1, CDYL, ADGRA3, RNF168, TEC, SNX20, GNB2, ARPC2, TXN, RALGPS2, BAX, GSTCD, QTMAN, TNRC6B, OAZ1, KPNA3, LDHA, ECT2, REPS1, UXS1, ITGAX, ZNF609, IGF2BP2, SH2D4B, HNRNPLL, MTAP, CD24, TMSB10, UBE4B, ALDH2, ANKRD17, THOC1, PLCB1, RPL27, LACTB, SFMBT1, FOXO3, CWC27, MAP3K8, NOP10, SNRPB, KCNQ1, H4C3, GNG7, ITGB7, LRRK2, LHFPL6, INO80, KIAA0586, LRMDA, KDM1A, PSMA4, IFI44, SLCO3A1, DNAH14, ZBTB38, HCK, LYRM4, DPYSL2, RPL37, ZFP36L2, CDC42SE1, STPG4, PIBF1, COPS9, DDHD1, TSPAN14, ARHGAP10, ENHO, SAMD9, KIF13A, CCDC138, UBE2C, MAPK8, ADAM28, YWHAZ, HLA-DRB5, PAWR, RPS17, HSPH1, SLC35D1, ANXA2, RAN, RPS14, MRPL54, EIF5A, FNDC3B, SCML2, SLC16A7, KIF18A, NEDD8, R3HDM1, PAG1, LAMTOR2, SLC25A5, PECAM1, WAPL, TUBA1B, ARHGDIB, RAC2, ME3, COX6A1, CELF2, RICTOR, PDE8A, PLBD1, RB1CC1, SLC12A6, PRDX2, CKS1B, FXYD5, SCARB1, TOMM7, TPM3, DDX5, SLCO5A1, SMARCC1, YWHAB, PPP2R2A, MND1, ABCC4, ZEB2, NOP58, PRKCB, TCF12, PTRHD1, PAX5, DGKH, RPL13, RPL35, TBC1D8, PXDN, PCBD2, MS4A4E, RPL24, BRWD1, CTCF, ZDHHC2, LCORL, AKAP13, NAGK, IL13RA1, PIAS2, ARF3, CCNI, RPS19, C6orf62, BTRC, IL17RA, SOCS2, M6PR, RAB28, RPL18A, HLA-DRA, RPS9, ANKRD28, FLOT2, ARHGAP30, HSPA8, ETV3, OST4, EPB41L2, CD36, LGALS1, KNL1, PLCL1, PSMB1, ATP8B4, CHST15, CEP128, ITGB2, MGST3, IRF7, NGLY1, GNA12, NIBAN1, UBASH3B, SERF2, GPAT3, CDK5RAP2, CENPP, WDR1, GBP1, PRDX5, ACACA, LGALS9, CENPC, CD74, PPFIBP1, MANBA, PKN2, ERI3, ARL6IP5, PLEK, CHMP2A, COX4I1, SEC61B, POU2F1, SLC16A1, FCGRT, SDF2L1, MAN1A1, RNH1, CD22, CTSD, PSMA3, BIN2, APBB1IP, TUT4, ACTR3, GLIPR2, HLA-E, NFKB2, ZNHIT6, NDUFB11, SCFD2, TMEM131L, RPS12, RYK, RPL3, SENP6, PGLS, MTHFD1L, RAB8B, SCAI, BICD1, CMTM7, KPNA1, CHCHD3, AGPS, MOB3A, CFP, SF3B3, IRF4, SUPT3H, FILIP1L, EZH2, CCDC91, MYO19, ZNF236, SEMA6A, UBE2E2, SLC15A3, CDH2, TMEM245, HACD3, UCK2, IFT56, HLA-B, MEGF6, NDUFAF6, LAMP3, SWAP70, MYL12B, NR3C1, INVS, LAMTOR1, TBL1XR1, PSMA2, SESN3, KLF12, IFI30, SLC22A23, CPPED1, RHOG, ACP3, FANCC, RTN3, RAG1, MARCHF3, STK17B, CYLD, CCSER1, TET2, SDK2, OSTF1, PRKACB, CLEC4A, RPL22, SEM1, TRPM2, LRPPRC, CD96, B2M, REV3L, DENND6A, KANSL1L, NVL, VPS29, PLD4, GAPDH, VAMP8, PARK7, ATP5MC2, NCALD, NDUFB10, ADAM10, PIK3CD, BCL11A, PRKCA, RPS21, RAPGEF2, RACGAP1, PPM1L, HMGN1, ST3GAL3, ST6GALNAC3, TMBIM6, SH3PXD2A, ATP5F1E, IL2RG, HLA-DMB, CALM2, PBK, MYO1F, PPIF, G2E3, STT3B, SMYD3, IL6R, OXCT1, VGLL4, DUSP1, IER5, ATP5ME, ID3, APRT, ARID1B, GABARAPL2, JADE2, RPS16, ANXA1, GAB1, RPS25, IFI44L, ELOB, ZFP36, SAP18, BCL2, SH2D3C, ZMYM2, POMP, HLA-DMA, WARS2, PSPC1, KIAA1328, RPS28, FMNL2, DOCK10, GNB4, IRF2BP2, STAT5B, GABARAP, CAMK1D, MAML3, RPL8, RPS29, SELL, RPL15, BCAS4, KCNK6, ZMYND8, LDLRAD4, WASHC4, ZFAND3, PLEKHG1, TBXAS1, LPAR1, SPIN1, SPIDR, MLLT10, STK38L, TBCD, IPO11, CFLAR, TNS1, UQCR10, TFDP2, TMEM263, ANXA6, EEF1A1, MRTFB, C2CD5, RPL41, HERPUD1, ETNK1, AOAH, PFN1, COX7C, ATP5MF, CKAP5, PSMB9, RPS2, ARIH1, CDC42EP3, CAST, TIAM2, PARN, RPL32, AP2S1, TBC1D9, MAPKAP1, POLD4, ATP5MJ, CD180, STAG1, NFKB1, GLCCI1, ARF6, DOCK5, NCAPG2, GPSM3, MMS22L, PUM2, EFHD2, HPS4, TCF4, TANK, ADK, ZNF366, CLIC1, LIMCH1, RBX1, LSP1, AMOTL1, RBM6, ATOX1, NDUFB1, CLIC2, KATNAL1, MNAT1, MCTP2, HAVCR2, ANKRD36, PRCP, MAP2K5, CD200R1, HIVEP2, SLMAP, TLK2, LSM4, RPL19, RIC1, VAV3, HSH2D, WDHD1, WNT5B, ID2, LY86, RAB11FIP1, ARID2, CRYBG3, RAB32, POLA1, CYFIP2, RPL26, RPL30, AMZ1, ADGRG5, SFMBT2, PPM1F, TMTC2, CENPF, MKLN1, SRI, AIF1, PTPRD, RPL13A, PXK, CALM1, KANSL1, CTSH, HINT1, FLI1, DPYD, MALT1, DIS3L2, P2RY8, TPP1, FARSB, LUC7L2, PSME1, ARPC1B, UBAC2, NARS2, CLIC4, HIF1A, RBMS3, SNRPG, MYDGF, SLAIN1, ARHGAP32, SMARCA4, RSRC1, SYNGR2, XPO4, CHD6, SIGLEC6, UBE2E3, MYO5C, KIF11, ERC1, TRRAP, SYNE3, TLN1, ATP6V1G1, ULK4, H2AC6, HIBADH, KIF18B, ZBTB46, PRKCD, RPL7A, ATP5F1D, HSP90AB1, CST3, ISG15, OLA1, DTNBP1, FRMD4B, LTB, SELPLG, S100A9, HCLS1, HLA-F, EIF4A1, VOPP1, MPPED2, HCST, MBNL3, AMBRA1, VPREB3, ARL15, ATAD5, DIAPH2, ERICH1, STK39, SSR4, HSBP1, UQCRB, SCN3A, PABPC1, NABP1, CHMP5, LAP3, USP6NL, PGD, IFI16, CCDC50, RGS18, DBI, RUNX2, RPL39, OGFRL1, TMED9, IDO1, FTCDNL1, RAP2B, LRCH1, IGF1R, PTPN6, SAMHD1, RPL10, PDLIM5, NFATC3, ATP2B1, DRC8, UQCRQ, JAZF1, GPATCH8, METTL15, PHF14, UBE2G1, TBC1D22A, UBAP2, STARD7, RAB29, RBM8A, NME7, EHMT1, SLC9B2, CDS2, TBC1D4, OTULINL, TTC7A, MICAL3, EVI2B, FLNA, RELB, TMEM117, MTREX, TRAPPC1, TNFSF13B, AKIRIN2, SUMO2, SARAF, COMMD6, USP47, ATP5IF1, HSPA5, SLAMF7, TRAPPC5, AHR, COX6B1, TRIP10, ZSWIM6, HLA-C, PRKRIP1, S100A10, OSBPL1A, AHI1, SUB1, FSCN1, C1orf162, POLR2J3, STX18, DOCK1, BTG1, SLFN5, ACER3, RTN1, THADA, SLC9A9, EIF4E, SPIB, MANF, IL18, MYLK, BLOC1S1, CTSS, P2RY6, SPATS2L, ANLN, USP33, MNDA, PSD3, MT-ND6, AHCTF1, RNF181, IFITM2, ATP5F1B, MYO1E, IRF1, EEF2K, TAPBP, TNKS, SSH2, DOK3, SHOC2, NEGR1, ARB2A, PIK3CB, FCER1A, MEF2C, HIP1, ADA2, RASSF2, EXOC6, GAPT, DRAP1, ASPM, ERG, ATP6V1F, BMP2K, COX8A, NCOA6, JUND, TNFAIP8, ARLN, GALNT14, ZEB1, ACSL1, PHACTR4, ATE1, RPL31, PPA1, CTSZ, IRF8, CSF2RA, CASD1, PTPN1, NUB1, PKM, DDX10, TVP23A, ROR1, TRIM2, CIT, GSTP1, ATP1B3, RPS13, LMO4, FGD2, PDS5B, GABPB1, ZNF704, VCAN, YPEL1, IFNGR2, ADIPOR2, SPECC1L, HLA-DQA1, FHIT, ST8SIA4, PTPN22, MRPL33, CD48, ACBD6, RPS6KA4, CDV3, BIRC3, TRAFD1, BUB1B, PSMB3, DNAJA1, CDK6, PAK1, RERE, EBF1, URI1, JAKMIP2, NUP107, ATP5PF, TMSB4X, RPL36, VKORC1L1, FOXN3, CYRIB, FYB1, ABI3, H2AZ1, TOMM6, RPS23, SH3BP5, GNG2, TSPAN9, VDAC2, S100A4, ZNF804A, UGT3A2, BIRC2, S100A11, NIBAN3, GRSF1, ICAM1, LGALS3, RNGTT, MPEG1, BPTF, SPCS1, PUM1, SLC7A1, LARS2, NBEA, NET1, MRPL20, COMMD10, AHDC1, POU2F2, STAT1, WRN, NT5C2, RBL1, SSBP2, DCAF1, KAT6A, MYO9B, ENO1, STK32B, CRADD, IRF9, GTF2F2, ARHGAP35, AKT3, FGL2, PHIP, SMAD2, PRKCH, NAA15, BST2, RAB27B, ARHGAP15, JUNB, GALNT2, PKD2, MTPN, FGD4, WDR83OS, LRIG1, PRKAR1A, TM9SF3, SUCLA2, PDE4D, CYTH4, PIK3C3, MGMT, CD83, DYRK1A, RASA2, FRY, PTMS, CEP85L, PPP6R3, RPLP1, UBR1, COTL1, HSP90AA1, TUBA1A, PTPRC, TNFRSF1B, MXD4, IGLL1, GPR137B, ATP6V0C, RPL14, SLC4A7, SETD2, BBX, ARHGAP22, RAB31, MYD88, GPHN, ELP4, NDUFA13, S100A8, CCNG2, TNK2, ZGRF1, GRAMD1B, RBM47, ARHGDIA, PPT1, MRTFA, NFKBIZ, MYO1G, PIGU, C19orf53, KDM7A, EHBP1L1, SNRK, TLK1, RANBP9, RNF144B, CAPNS1, AK3, IQGAP1, EXOC4, COX7B, CD79B, APOBEC3G, RTTN, BARD1, CHST11, EMP3, FTH1, KIF4A, TUBB, ATP6V0E1, UTRN, TSPAN33, MARCKSL1, PSAP, CNN2, SH2B3, CHURC1, SLC25A6, RPS20, FAM13A, HLA-DOB, ENTPD1, PPDPF, ARL4C, TNFRSF11A, NUP153, IFNGR1, PDGFC, MYB, NCF2, CDK13, PIP4K2A, ZNF730, MT-CO1, GNAI2, SNX2, DIPK1A, ZNF718, RPL23A, PHACTR1, CD109, SIMC1, PYCARD, RPS8, DYRK3, TNS3, GRB10, TRPS1, MYL6, SMC4, REL, CFL1, COX7A2, EIF1, CCM2, PSME2, CLASP1, SPINT2, JARID2, CYBA, FAM3C, COP1, LRFN2, RAD51B, ZDHHC20, ATXN10, TBC1D32, TPT1, PARP15, TLE4, PRKDC, PTGER4, ZNF70, SAT1, AKAP12, CYGB, RPL5, ARPC3, SPECC1, LY6E, IGSF6, BACC1, PUM3, RPL27A, ZNF124, SRGN, NDUFA1, MME, TAP1, NOL4L, SMAD1, TYROBP, SUCLG2, LRRFIP2, EIF4G3, MDM2, STARD9, ELMO1, RPL10A, CRIP1, CBL, HHAT, DYM, CTDSPL, COL5A1, TUBGCP3, STK33, FAM241A, BTF3, LGALS2, MPHOSPH9, MCL1, CDK19, LYST, CYCS, IARS1, TYMP, ILK, CD9, PKP4, PHLPP1, MSH5, MARCHF1, UQCR11, SLA, GMDS, NRIP1, RPL38, FOXP1, PDE4B, EEF1B2, FBXW7, MYCBP2, RPS26, SPRED2, NUP210, ATP5MK, RBM26, SLC25A3, MARCKS, SEMA3C, RECK, POLH, SRBD1, PNPLA7, LCP1, ITPR1, GCNT2, HLA-A, LST1, ZNF292, GSN, FOS, DGKD, YES1, WDR49, ZNF532, EXOC6B, REPIN1, CEP192, ATP9B, TNRC6C, RPL21, DEPDC1B, CENPE, HOXA9, FNDC3A, AFDN, CNR2, PRR13, PHACTR2, ALDH5A1, NSD2, CD86, SRP14, MYOF, RUNX3, TRAF1, CORO1A, SULF2, PCDH9, FBXL4, PPP1R9B, RUFY3, MTR, IFNAR2, TSPO, FOXN2, ASAP1, PET100, CD52, TOP2B, ITGAM, PBX3, ZHX2, TRAF3, ABR, PRIM2, NEDD4, PPP3CC, ARF1, CDKAL1, TUBA1C, HLA-DPA1, ZC3HAV1, SKAP1, ST3GAL1, SPRED1, STAM, RNASE2, APP, LRRC28, AFF1, PITPNC1, THUMPD2, ATOSA, DDT, HP1BP3, ANXA5, MICOS10, GMPS, RPS5, VTI1A, CUX1, MAML2, CPVL, CAPZA1, VSIG10, TAF10, TMEM258, LDB2, ADCY7, UBB, RPL35A, SESTD1, ACTR2, MYO18A, CSTPP1, ZYX, FAF1, MELK, ARHGAP45, DTNB, CD2, UHRF1, DENND3, PPIA, COX5A, RPS7, COX6C, RPL37A, PRR5L, CMTM8, BRI3, MCOLN2, KLF4, RCSD1, RFX7, ARPC4, BLVRB, ARHGEF3, FBXW8, SEC61G, DAPP1, H3-3A, PLEKHA2, NME3, SMAD3, MX2, SERP1, ACTB, PLP2, BTN2A2, EIF3K, PRPF40B, H3-3B, TMEM14C, SH3BGRL3, NBAS, NDUFB2, STRBP, FTL, VPS13A, ZMIZ1, ZC4H2, ERP29, HBA1, SIK3, ENG, CSK, SPI1, TCF7L2, MAP3K1, HLA-DQB1, CSTB, PKIG, NUP160, ADAM8, SAMD4A, HS2ST1, ATP11B, NOTCH2, VIM, RETREG1, DBNL, TNIK, FCER1G, RPS15A, HSPB1, ITGAL, LCP2, CAT, HIGD2A, CLIP4, GOLIM4, MVP, ERO1B, EFR3A, ATXN1, PPIB, ZHX3, CBFB, YBX1, RPL17, FAU, ASCC3, EPSTI1, DYNLL1, DAAM1, TRIM22, C18orf32, PCMTD1, ZNF670, ATP5MG, ENOX1, ZRANB3, SCAPER, PSMB8, EMILIN2, MYL12A, RAPGEF6, LIMD2, NACA, SPTBN1, JMJD1C, ATP6V0B, HS3ST3B1, BANK1, NCOA2, PARPBP, PRKCE, ATP6V1A, EIPR1, UBC, CYSLTR1, RCC1, RPS6KA3, SCARB2, SEC63, GNG5, ABTB2, GAB2, KIF14, PLEKHO1, ATR, ITFG1, RPS27, IL7R, APOLD1, VPS54, ARPP21
Column: 41591_2025_3623_MOESM3_ESM.xlsx-Supplementary_Table4-Unnamed_86

Genes (1130): LYPLAL1, NT5C2, CCNI, FPGS, AMBRA1, MCM7, GPM6A, CDC73, OGA, KDM5A, BRD7, SMARCD2, SMAD3, CDC40, DHX30, EVL, CDK13, CCDC191, JADE2, VPS13C, HNRNPH1, RPS4X, COX7A2, ADNP, CAPG, GPATCH8, HLA-B, NFATC2IP, CDS2, NARS2, SYK, DGKD, SNRNP70, COL5A1, KIF13B, IKZF2, TM2D1, AP1S2, SHLD1, XYLT1, VCP, SIK2, LPP, VAV3, MIB1, CFDP1, SPINT2, CHD6, B2M, PDE4B, EIF1, STXBP5, SF3B1, NEDD8, POGZ, CAMK2D, ME2, TMEM263, MED13, CEMIP, TUBB, SAMHD1, CFL1, EAF2, OGT, WASF2, AFF4, GLCCI1, IQGAP2, TCF4, H1-3, RPL6, SCML2, HDAC2, ATF2, STAT1, HLA-DPA1, CBLB, POLR2J3, XPO1, PSMB2, CD74, RBMS3, RHOH, SRSF11, TSPO, TERF2, LRIG1, GABPB1, SMAD1, CIITA, MT-ND4L, FXYD5, GAB2, EEF1A1, SLC35D1, EEF2, MDN1, STX16, SNX6, TRIM38, SYNCRIP, TAF7, MKRN1, DYRK1A, CD109, DNAJA1, RSF1, AEBP2, HMBOX1, STXBP3, CMTM7, PLCG2, PLCB1, TTC3, LRCH1, EHMT1, INPP4B, TMA7, RETREG1, MT-ND4, JADE3, CNOT6L, THOC2, RUBCNL, CHFR, EHBP1, ZRANB2, PEX14, RARS2, H4C3, BRF1, ADARB1, XRCC5, SNRK, CCDC88A, UBA3, EID1, ACSL4, CD2AP, JCHAIN, TMEM248, USP8, AHDC1, FEZ2, CRIP1, MACROH2A1, CLIP2, LCOR, TSPAN14, NR2C1, SCAI, NRXN3, FUT8, TPR, SMARCB1, NSMCE1, VTI1A, CLMB, SLC4A7, CCDC50, USP9Y, SLAMF6, IRF4, CHST15, TMEM87A, UTRN, KIAA1958, ITFG1, RPL23, PTEN, LPIN2, SUZ12, RANBP9, TCF12, SH3BGRL3, MED13L, LONP2, ARPP21, GNPTAB, MGMT, SELENOT, PRDX2, ADD3, ZFAND3, FOXJ3, NUP153, PSMD1, BCL11A, SECISBP2, UBB, SMARCA5, HIVEP2, ST3GAL2, RNFT2, TRANK1, TTN, IGF2R, HSPA5, TNK2, SYNE1, CTPS1, TPM4, LRBA, PALM2AKAP2, ANKRD13C, BTG1, CYFIP2, UBE2G1, IQCB1, TRIR, TAF2, SRSF9, KANSL1, BCLAF1, PPP4R2, RPL27A, GPR176, PPP4R3B, VPREB1, PSME4, POLA1, LRRFIP1, FYN, TEX14, ZNF254, RMND5A, LSM7, TRIP11, NIBAN3, MYLK, FTL, PHF21A, ATF6, MAP3K1, TNRC6C, GOPC, CPT1A, MX1, HMGN3, IFNGR2, DHX36, ANXA1, PAK2, USP9X, MDM2, PTPRC, WDR70, KIAA0319L, ABHD17B, FLT3, APLP2, PUM1, MAP3K4, COX6C, VGLL4, WDR43, COX6B1, TRABD, NOP58, LCORL, KDM3B, PPP3CC, POLR2L, AFTPH, INTS8, MBNL2, S100A11, RPS6, ABHD18, ABCB7, FTO, ORAI2, UBR5, APBB1IP, UPF2, PRPF40A, CCDC141, ATP2B4, PSMB7, BACH2, ARMH3, HNRNPUL1, CELF1, RBM5, UBE2E3, ZNF22, HMGB1, ATP5F1D, HNRNPAB, SNX29, PPIG, CD34, PPP2CA, LST1, SEPTIN7, MBD5, HPS4, TFRC, TRA2A, SIPA1L1, ARPC1B, RNF24, RASA3, RREB1, SRGN, PA2G4, RAB3GAP2, GATAD2A, XRN1, RPL15, CTBP2, CYB5R4, CNOT6, IL15, CHM, ADARB2, HLA-E, ATP8B4, CELF2, SP110, NRIP1, NBAS, PPFIBP1, TM7SF3, PBX3, PSPC1, SH2D4B, AREL1, TRIM22, HLA-C, SPIB, BLK, ZDHHC17, COP1, MAPRE2, KDM5B, REEP3, ADGRA3, RPL24, RAB6A, SCARB1, DACH1, POU2F2, MTMR1, PSIP1, PLSCR1, HLA-DQB1, ZNF33B, FAM91A1, LEMD3, TBL1XR1, ST3GAL1, KATNAL1, RANBP2, PHF14, MAP3K7, HLA-DMB, H1-2, MDFIC, HDAC4, RNASEK, CECR2, SRPK1, RAD51B, ERCC6L2, JUND, RAPGEF5, SPPL2A, TRPS1, DARS1, CALCOCO2, IP6K1, HP1BP3, BTBD7, BLTP1, RASA1, LAT2, PLIN3, QTMAN, ZC3HAV1, CRADD, SDHA, CYBA, OST4, ICE2, DPYD, TCF7L2, SBF2, CNOT1, COMMD1, BCR, RASSF3, ALCAM, UBE2B, RBM26, ADAM23, HLA-DRB5, HMGN1, G3BP1, CEP128, ROCK2, WDR7, CTSS, JAK1, MLXIP, EIF3E, ARPC5, B4GALT1, TFDP2, SPI1, PARP15, TUBA1A, CPSF2, RELCH, RNASE2, TLE4, STAT2, NAP1L1, NAA50, ATP5F1C, PGLS, PPP1R21, STRADA, RIC1, CLASP1, S100A9, FAF1, ANXA2, N4BP2L1, LRMDA, EPSTI1, MAPK14, MYO9B, HDAC8, ITPR1, UBE2D3, ABI1, IQSEC1, ATG5, GAB1, RNF125, HCLS1, QKI, SNRNP200, ZSWIM6, PKN1, DNMT3A, ZNF33A, SLC25A37, ATL3, RYBP, GRAMD1B, LARP1B, ELK3, HPCAL1, RAPGEF2, ETV6, FAM133B, OPA1, SSR1, MT-CO2, RHOA, CREB1, SIK3, HDAC7, GRN, PPP6R2, MICU2, BAZ2B, LEF1, C12orf75, RICTOR, KLF12, HMGB2, ATP1B3, PNRC1, SCAF11, BST2, LARP1, SLC38A1, HLA-DQA1, RBM39, ATG10, TTC17, MTSS1, LUC7L2, HBS1L, TXNIP, ITGB2, SPIDR, RAG1, RPL13A, CARD8, KCMF1, MIA2, UBA6, NLK, RPL38, SLC8A1, COLGALT1, CLEC16A, ARID2, S100A10, TYW1B, SOS1, UBC, MAML2, ZNF107, JAZF1, KNTC1, NUCKS1, TYMS, CORO2B, RPS15, ZDHHC20, SOD1, ARHGAP4, TMCC1, BRK1, ENTPD4, CEP135, HIF1A, DENND1B, CARD11, HNRNPD, SMURF2, FCRL1, KIF16B, GRAMD4, NUMB, ERICH1, FBXL4, ABCC1, CMTM8, HBA1, MAP2K3, PSAP, HNRNPK, XBP1, HEATR5B, TBC1D32, MYO18A, ABLIM1, MYH9, S100A6, SLC39A11, GALNT14, NEK7, STIM2, E2F2, FOXO1, ARHGAP17, PRORP, HLA-DMA, ORC2, SORL1, TMSB4X, ZMYND8, GUCY1A1, COX5A, COMMD10, FBXW7, IKZF3, PPP3CB, MKLN1, ATG2B, RAB3GAP1, AFG2A, LYST, DTX1, LSM4, INTS6, PARP14, DNTT, ZC4H2, DICER1, BLVRB, PCM1, GNG5, USP34, PCMTD1, SRP72, DDHD1, PPM1A, TRIM13, PRRC2B, BRWD1, ARL15, RCSD1, WASF1, FAM3C, ARAP2, S100A4, NBEA, NEGR1, CD72, RIMKLB, EIF3H, ARHGAP45, ORC4, BAZ2A, SMARCA4, MEGF9, KLHL14, FXR1, CD164, TPT1, TOR1AIP2, SMC4, ACTB, PLAC8, UBXN7, KMT2E, PCDH9, GSTP1, ARID5B, ARSB, ZNF704, CAP1, CCNL1, MBP, DENND4A, SH3TC1, HYCC1, THADA, AAK1, PSMC6, NFAT5, QRSL1, ST6GALNAC3, LRRC28, NDUFS4, SEM1, H2AZ2, ZNF827, MPPED2, SIPA1L3, SH3RF1, RNF216, PHIP, MT-ND1, SERF2, LTB, UHRF1, ZC3H6, DLG1, RFX7, LRCH3, OAZ1, C2CD5, LARP4B, RAD50, MRPS28, MBNL3, SCMH1, KMT2A, SP100, NSMCE2, BZW1, TRAPPC5, PTPN11, RPRD2, ABCA1, CREB3L2, ROR1, BTBD9, LDLRAD4, RERE, WAC, PDIA3, SNCA, SERINC5, PHACTR1, SIAH2, ZNF506, CDK6, MAN1A1, MYO5C, COTL1, JARID2, RNF115, PPP6R3, PAWR, STAG2, UNKL, SECISBP2L, PAFAH1B1, ENG, AUH, MIGA1, PIP5K1B, RNF38, RNF130, DCAF6, UVRAG, SYVN1, IMMP2L, STK26, MTMR3, PIK3AP1, PRKACB, STMN1, HHAT, SENP6, PLCL2, GBP4, YWHAQ, MT-CO1, SNX4, ZNF43, IRF1, ATE1, MSI2, CST3, ARID4B, FLI1, FANCI, HLA-DPB1, PRKCB, CRIM1, MPP1, ATP5F1E, YY1, DOCK11, HNRNPDL, GSPT1, EXOC4, TUBA1C, JMJD1C, PNISR, EBF1, EXOC1, TCL1A, SRP9, SUGT1, GNG2, ALDH5A1, MAP4K3, TNKS2, RAB11A, INO80, SLC12A6, HYCC2, YME1L1, SEPTIN9, DOCK7, PTPRJ, WWP1, TCF25, C11orf58, PTMA, ARHGEF18, HELZ, SLC9A7, SNX13, PKIG, PPHLN1, CTNNB1, KPNA5, HLA-DRA, CD38, VPS54, PHACTR4, EIF4H, STAG1, TGFB1, BLNK, PRPF38B, PFN1, HNRNPR, TTC7A, MAP3K3, TMPO, HNRNPM, UBE2K, ILRUN, MPO, TMSB10, IGF2BP2, R3HDM2, NGLY1, PKM, PECAM1, MYCBP2, LMNB1, STK39, VPREB3, IGLL1, PTPN12, MME, CDKL1, MYB, RPL4, AFF3, SHOC2, PPP1R2, EIPR1, STK3, CALM2, BCL7A, AUTS2, ERGIC1, CSNK1G1, RAG2, PRKCH, PUM2, IREB2, LUC7L, CD44, UTY, CHD1, RPS17, MAPK8, TPI1, ACSM3, GNAQ, SUPT3H, STARD9, ERP29, SSBP3, DECR1, MAPKAPK2, CCDC91, UCP2, STRBP, PSD3, CALR, PIBF1, PACS1, DCAF12, CUL3, HIP1, PSMA6, VDAC1, MTIF3, UBAC2, GFOD1, SCAPER, ATF7, UPF3B, SRBD1, STRN, MEF2C, NDUFB1, TTLL5, EWSR1, EEF1D, RPL7, OLA1, REPS1, HSH2D, LIMD2, PLEKHG1, FRYL, CTCF, KCNQ5, CORO1A, ZNF292, TRIM24, PRKD2, FAM117B, APPL2, AMZ1, KIDINS220, ENOX2, MT-ND2, SNX2, MTDH, NSMAF, FNBP1, CCNL2, CPSF6, GLRX, RNF213, TMEM245, ERG, MBNL1, UBAP1, MNAT1, RPAP2, PAG1, PDE4D, CALM1, ZMIZ1, AP1G1, ARPC2, ANKRD10, VOPP1, ERAP2, RPL23A, PIP4K2A, PLEK, NSMF, ZNF586, RBM33, NFATC3, DENND6A, GAS7, MZB1, MED14, STK38, EIF2AK4, SUMF1, TMEM135, COXFA4, CNTLN, ARRDC5, ZNF644, TMBIM6, COX7B, TTC14, FHIT, GTF2I, ZNF407, TUBGCP3, SETD2, INO80D, TRAF3, EMP3, SNX25, CENPF, LRFN2, CSGALNACT1, GLG1, SETD5, MT-ND3, ATP6V0C, CYTH1, NR3C1, NDUFAF6, ARHGAP5, RB1CC1, HBB, FKBP1A, GMFG, STAU1, SMCHD1, TMEM131, STK32B, HIPK3, CLEC2D, SCAF8, CCNH, LCP1, FTH1, WDFY2, TFCP2, RNF13, GNAI2, SPIN1, UXS1, TAX1BP1, EIF3F, USP48, FOXP1, ST6GAL1, UBE2J1, PLEKHA2, ODF2L, MAML3, AEBP1, RBMX, NLRC5, IRF2BP2, SSH2, S100A8, MLLT10, ZNF654, VIM, AP1B1, CSTB, EXOC5, SSBP2, LYZ, HLA-A, WASHC4, LASP1, MTF2, ATRX, ST3GAL6, TMF1, TOMM20, EPS15, CD99, ERBIN, RNF169, TNFAIP8, TLK2, ZNF280D, ARIH1, TASP1, CCDC69, WDR37, EPC2, SMIM14, XAF1, ERO1B, KIAA0930, DDX46, PIK3C3, DEPP1, STX7, TMBIM4, PPFIA1, MOB1B, DENR, CHST11, HMGN2, ARHGEF7, EDEM1, LYN, WDR11, FDFT1, AK9, PAPOLA, LGALS1, CCM2, NDUFA3, NIPBL, ZBTB20, SOCS2, HNRNPL, ATR, ZEB1, PAM, NF1, CSTF3, AKT3, DOCK8, ZFP91, KDM1A, PCNA, SAT1, DENND3, PPM1L, STRN3, P2RX1, RHBDF2, GALNT7, PNPLA7, CBFB, HSP90B1, CD9, ZFR, MAP4K4, SPTBN1, SPPL3, HBA2, UBR2, R3HDM1, SRSF1, DCK, SESTD1, KIF13A, ARMC8, TXNDC11, MYL12A, RTRAF, STT3B, GPX4, TOP2B, RAC2, TAB2, GABARAP, ESYT2, NAV1, ZNF721, AHCTF1, ALG13, SEC24B, HMCES, CBX5, GNB4, LAIR1, AKAP12, ATOSA, CRAMP1, ANTXR2, RABGAP1L, SETD3, VAV1, RNPC3, MDM4, RAP1B, MRPS21, PPIB, EIF4E, CUL5, PCNX4, CHD9, PPP1R12A, LSP1, PDS5B, STK17B, ZMYM2, FAM228B, RPL36AL, ASAP1, TMEM123, FOXN3, MARCHF5, ITGA4, BICRAL, INVS, METTL15, UBE2E1, FAM120B, RPL31, CTBP1, ANKIB1, MND1, UBA52, CYRIB, PKD2, CD79B, MYO9A, COX8A, ATP6V0B, BRD4, SH3RF3, HLA-DRB1, LUC7L3, CTDSPL2, SDCCAG8, MTAP, HDAC9, PKN2, PSMA5, JUP
Column: 41591_2025_3623_MOESM3_ESM.xlsx-Supplementary_Table4-Unnamed_103

Genes (493): STAT2, CAPG, SAMHD1, ABCA7, SH3RF3, KIF16B, HMGN2, NDUFB3, PNISR, VSIG10, MKI67, HLA-DRB1, PKN2, SNX13, RANBP9, PARP14, HDAC4, BAZ2B, ADAM19, TMCC1, GALNT7, RBM47, PCBD2, TTN, RPS6, PHF11, MX1, ANKRD10, HPS4, STMN1, NUCKS1, RPL23, HBA1, TNRC6C, MGMT, TNFAIP8, S100A11, HLA-C, LGALS1, ADAM23, HERC6, SBF2, ANKRD33B, ETV6, MDM2, IKZF3, HSPA5, RNASEK, KHDRBS2, E2F3, GPM6A, S100A4, EIF1, STAT5B, PLEKHA2, UXS1, SNX20, H3-3B, MRPL1, DACH1, FYN, UHRF1, RUBCNL, TXNIP, LYN, LYST, ANXA1, DOCK7, HHAT, FXYD5, IFNGR1, AUTS2, ZNF730, TFDP2, S100A6, EPSTI1, MYL6, XAF1, PLEKHA5, RAB11A, LAMTOR1, STT3B, ST6GAL1, GAS7, ASPM, ACSM3, ALOX5, APLP2, CMTM8, LGALS9, CBLB, ARHGAP17, VOPP1, ZRANB3, B2M, RNF214, IKZF2, TP53I13, TBC1D32, HIPK3, MNAT1, HIP1, AUH, KMT2A, LCP1, CD34, CRIP1, CYBA, STRBP, CD109, CNTLN, BAX, PLCB1, KIF20B, ACSM1, SEC61B, ORAI2, CSGALNACT1, FBL, COL5A1, SPI1, TRIM22, DTX1, RAPGEF5, THUMPD1, TCL1A, NRXN3, ARIH1, DNTT, PLEKHG1, PARP15, CAMK2D, STAT1, OAZ1, MYC, CBX5, VIM, GAB2, MIF, CTNND1, HLA-E, FUS, RNF13, CD69, KIAA1958, MTMR1, ANXA2, PSD3, IGLL1, TYROBP, SP100, MT-ND6, RNF144B, AHDC1, LYZ, MME, HLA-DPA1, LRBA, ATP5F1E, HLA-DPB1, ADGRA3, LMF1, PLEK, GABARAP, SMARCA4, ZNF704, IGF2BP2, TRAF3, SERF2, NEDD9, RALGPS1, FCRL1, SUPT3H, PTPRC, WASHC4, TOP2B, MYLK, MS4A6A, ADARB2, ETS1, ZNF804A, SCML2, MMS19, FRY, ENG, GLIPR1, TOP2A, RNASE2, LEF1, XPO1, PDE3B, MAPK1, SAMD9L, TUBA1A, CENPP, MYO18A, IFNGR2, ARPC2, LIMD2, DOP1B, MYLIP, IGF1R, XYLT1, HACD3, MYO1F, FOXO1, SMAD1, NPM1, ANXA5, SMIM14, TRPS1, CDKL1, CALR, LNX2, HMGB1, ELK3, NAV1, ROR1, JADE2, ZNF706, REPIN1, DAGLB, BRWD1, LDLRAD4, PARP8, BCR, LSM5, SLC9A7, HDAC9, TSPAN9, STAG1, GALNT2, HRK, WWOX, URI1, CDC73, TAP2, CST3, FTL, NEIL1, BLK, GALNT14, SH2D4B, BASP1, ZEB1, GSTP1, ARHGEF18, HLA-DQB1, FCHSD2, MX2, SNTB1, NRIP1, DST, CORO1A, TGFBR2, GSN, JUND, PRKCH, TPD52, AFF3, HBA2, COTL1, WASF1, HMGB2, E2F2, SAT1, MAML3, CDR2, UCP2, CSE1L, PLCL2, NOTCH2, KIAA0040, BST2, LRFN2, SYK, LMNB1, SUB1, ITPR1, PCDH9, SH3BGRL3, ARPC1B, TMSB10, OAS2, SSBP2, IGF2R, PAG1, USP9Y, ADARB1, RRM2, MAP3K1, CD74, CD72, WTAP, PIP5K1B, SPIDR, S100A10, PTPRJ, MPPED2, HLA-DRB5, SSBP3, BCL7A, BACH2, FERMT3, RAD21, CAST, APOLD1, DLG2, JADE1, ASPH, GPR176, PARP9, ABCA1, FHIP2A, RHOH, SPRING1, DLGAP2, IRF8, HLA-DMA, PAX5, STX7, TNFRSF21, FLNA, UVRAG, MPO, S100A9, SLFN5, STK3, CTSS, MTSS1, TAPBP, PLCG2, BTK, CTSZ, CTBP2, ARL6IP1, BTG1, ANKUB1, CDK6, RHBDF2, ALOX5AP, FHIT, HSH2D, CENPF, GPX4, HCK, IRF4, POU2F2, TYMP, ZBTB35, SLC38A1, GRAMD1B, TAGLN2, MT-ND3, SORL1, PTK2B, SIPA1L3, PPFIBP1, VCAN, SRGN, TPI1, CMSS1, FTH1, TCF7L2, SPIB, UBC, CD79B, TMED10, TSPO, DTNB, IFNAR2, FOXN3, SNX25, TNKS, PDS5B, IRAG2, MARCHF6, DGKD, HLA-A, CCDC69, ZMIZ1, INPP4B, CCDC191, RBMS3, PXDN, ARPP21, USP33, MYO5C, RETREG1, MT-ND4L, SPIN1, UNK, TMSB4X, COLGALT1, CORO1C, RTTN, KLHL14, RALGPS2, MLLT10, MTR, PLAGL1, TRIM2, HLA-DRA, PKD2, KIF13A, DBI, HS3ST3B1, TRIM5, DIPK1A, EEIG2, ITGB2, GABPB1, HNRNPDL, NUP58, SLC25A26, TEX14, MNDA, PPM1L, PDE4B, CCDC141, CCSER1, ERG, S100A8, SWAP70, SYNE2, HERPUD1, MYL12A, PNPLA7, PHF12, TUBA1B, PTMA, POLE, SUSD6, RPS17, ATP8B4, PFN1, ACTB, AHR, SERPINI1, HNRNPR, CD37, ST3GAL6, PSMA6, SCMH1, RFX7, EBF1, NIBAN3, OGFRL1, AEBP1, NEGR1, RPA3, SP110, GPSM2, CD38, IKZF1, MBNL3, AKAP12, CHD6, PHACTR1, LRMDA, EMP3, JAZF1, ZNF106, IFI44L, CHD1, CD63, SMC4, HLA-B, NUSAP1, HCLS1, CARD11, HBB, ZMYND8, RBM3, CECR2, MPZL1, KMO, CEMIP, STIM2, CLMB, MT-CO1, TSC22D1, PTTG1, CFL1, GUCY1A1, PSAP, HLA-DQA1, HMGA1, ZNF827, FAF1, MTF2, GRN, LSP1
Column: 41591_2025_3623_MOESM3_ESM.xlsx-Supplementary_Table4-Unnamed_112

Paper: PMC12176642 (part 5 of 10)
